Paper: PMC13677390
Gene lists read by software from the paper's tables and supplementary files (Rummagene). Names were converted to human gene symbols, whatever the organism studied; row order is not kept.

Column: mmc2.xlsx-S3-Unnamed_1
Genes (46): ABCC4, CDKN1A, CMPK1, DDX59, DIXDC1, DNAJA4, FAM181A, FAM78B, FOXD2, GADD45B, GALE, HSP90AA1, HSPB8, HSPD1, HSPH1, IRF2BP2, KCTD20, KLHL25, KLHL42, LIMK2, LIPG, MASTL, MCF2, MCM5, MORN4, MT-ND2, MYOC, NACAD, NPTXR, OCLN, P4HA2, PNRC1, POPDC2, PTPRN, RGS2, RHPN1, ROR1, SAXO1, SEMA6D, SRD5A1, SYT6, TESK2, THBS1, TMEM62, UCHL1, XIRP1

Column: mmc2.xlsx-S5-Table_S5_Liver_high-confidence_consensus_genes_identified_through_integration_of_differential_expression_and_weighted_gene_co-expression_network_analysis
Genes (20): ACACB, ANXA13, CACNG4, CASP14, CP, CYP7A1, FBXO47, GCNT2, GLRX, GUCA2B, HSPA2, IGFBP1, IL4I1, NSUN7, PCK1, PPP1R3B, PPP1R3C, RHOB, SARM1, SLC16A5

Column: mmc2.xlsx-S6-Table_S6_Breast_muscle_high-confidence_consensus_genes_identified_through_integration_of_differential_expression_and_weighted_gene_co-expression_network_analysis
Genes (18): CDKN1A, DDX59, DIXDC1, DNAJA4, FAM78B, FOXD2, IRF2BP2, KCTD20, KLHL42, LIPG, MORN4, MT-ND2, P4HA2, PNRC1, POPDC2, RGS2, RHPN1, SEMA6D

Column: mmc2.xlsx-S7-Table_S7_Heart_union_genes_identified_through_integration_of_differential_expression_and_weighted_gene_co-expression_network_analysis
Genes (43): AAAS, CAD, CD226, CDR2, CHN2, CHURC1, CIAO1, CNKSR1, CNN3, CYP27A1, DOCK9, F2RL1, FGF22, FOXRED1, GNAI1, GNAQ, HIC1, IL6R, LAMB2, LMNB1, LZTS2, MAN1A1, MAN2A1, MYO1B, NDUFAF8, NFIX, PLD3, PPP3CA, PURA, RFTN1, RPS6KB2, SEMA3F, SMPD1, SNTA1, SPHK1, ST6GALNAC4, TADA3, TCF15, TMEM101, TNFRSF1B, TRPC6, UBA7, WDR55

Column: mmc2.xlsx-S8-Table_S8_Gene_set_enrichment_analysis_GSEA_validation_of_transcription_factor_regulons_in_liver_under_heat_stress
Genes (47): ARID2, ARNT, BACH2, DUX4, EBF1, ELF1, EOMES, FOXJ2, FOXP1, GABPA, GATA3, HBP1, HMBOX1, HNF1B, HOXB13, HSF1, HSF2, HSF4, IRF2, IRF3, MAFB, MEF2A, MEF2C, MEIS1, MEIS2, MYC, NCOA1, NCOA2, NCOA3, ONECUT1, POU5F1, RBPJ, SMAD5, SOX6, SRF, TBX21, TCF12, TCF7, TEAD1, TF, VDR, ZBTB11, ZBTB7A, ZEB1, ZFX, ZNF384, ZNF639

Column: mmc2.xlsx-S9-Table_S9_Gene_set_enrichment_analysis_GSEA_validation_of_transcription_factor_regulons_in_breast_muscle_under_heat_stress
Genes (53): ASCL1, BHLHE40, E2F2, E2F4, EBF1, FOS, FOXO1, FOXO3, FOXO4, FOXP1, FOXP2, GATA3, GRHL2, HIF1A, HNF1A, HNF1B, HNF4A, JUNB, KDM5B, KLF5, KLF9, MAFK, MAX, MEF2A, MEF2C, MEIS1, MEIS2, MYCN, NANOG, NR2C2, ONECUT1, PBX3, POU5F1, PRDM14, RUNX1, RUNX2, SMAD3, SOX11, SOX13, SOX9, SP1, SP3, SREBF1, SREBF2, TBP, TCF12, TCF4, TEAD1, TEAD4, TF, THAP11, ZBTB7A, ZNF263

Column: mmc2.xlsx-S10-Table_S10_Gene_set_enrichment_analysis_GSEA_validation_of_transcription_factor_regulons_in_heart_under_heat_stress
Genes (32): ATF6, CEBPG, E2F1, E2F4, FOXP1, GABPA, HSF1, HSF2, HSF4, JUN, JUNB, KLF6, MAFF, MEF2A, MEF2C, MEIS2, NFYB, OTX2, PBX3, RARA, RUNX2, RXRA, STAT2, TBP, TCF12, TCF4, TCF7, TEAD1, TF, ZEB2, ZFX, ZNF639
